Paper: PMC9789638
Gene lists read by software from the paper's tables and supplementary files (Rummagene). Names were converted to human gene symbols, whatever the organism studied; row order is not kept.

Column: 12885_2022_10280_MOESM2_ESM.docx-0-Unnamed_0
Caption: The primers used in this study were described in Supplementary Table S**2**  Additional file 2: Supplementary Table S2. Primers sequence used in this study
Genes (8): FOXM1 MAT2A MAT2B OLIG2 PROM1 SOX2 SOX4 SREBF2
